Paper: PMC10586502
Source: Rummagene, which extracts columns of genes from supplementary tables. Genes are given as human symbols even where the study used another organism, and not in the table's order.

Column: fgene-14-1222617.nxml--DNA_methylation_marker
Genes (7): PAX1 ELMO1 ZNF582 RUBCNL TERT TAFA4 JAM3
